Paper: PMC10150516 (part 7 of 10)
Source: Rummagene, which extracts columns of genes from supplementary tables. Genes are given as human symbols even where the study used another organism, and not in the table's order.

Column: 13073_2023_1179_MOESM2_ESM.xlsx-epsilon_cells-Gene
Genes (1994): A1CF, AAMDC, AASDHPPT, ABAT, ABCA5, ABCB1, ABCC6, ABCC8, ABCC9, ABCD3, ABCF1, ABHD14A, ABHD15, ABHD2, ABRACL, ACAA2, ACADM, ACBD5, ACBD6, ACOT7, ACP2, ACSL1, ACSL3, ACSL6, ACTG1, ACTN1, ACTR1A, ACTR2, ACTR3, ADCY1, ADCYAP1, ADD1, ADD3, ADGRG1, ADGRG2, ADK, AFG3L2, AFTPH, AGT, AGTR1, AHCYL1, AHSA1, AIG1, AIRIM, AK1, AK2, AK5, AKAP10, AKAP12, AKAP13, AKAP9, AKIRIN1, AKR7A2, ALCAM, ALDH1A1, ALDH5A1, ALG2, AMN, ANAPC11, ANAPC16, ANAPC5, ANG, ANK2, ANK3, ANKHD1, ANKRA2, ANKRD11, ANKRD12, ANKRD39, ANTKMT, ANXA13, ANXA2, ANXA4, AOX1, AP1AR, AP1M2, AP2M1, APC, APEH, API5, APIP, APLP1, APOH, APP, APRT, AQP3, ARB2A, ARCN1, ARF5, ARFGAP3, ARFGEF1, ARFIP1, ARG2, ARGLU1, ARHGAP1, ARHGAP12, ARHGAP35, ARHGAP5, ARHGEF26, ARHGEF28, ARID1A, ARID1B, ARID4B, ARL2, ARL3, ARL5A, ARL5B, ARL6IP1, ARLN, ARPC1A, ARPC3, ARPP19, ARX, ASAH1, ASAP1, ASCC3, ASCL2, ASGR1, ASH1L, ASPH, ASS1, ATF3, ATF6, ATF7IP, ATF7IP2, ATOX1, ATP2A2, ATP2A3, ATP2B4, ATP5F1B, ATP5F1C, ATP5F1D, ATP5IF1, ATP5ME, ATP5MF, ATP5MJ, ATP5PF, ATP6AP1, ATP6AP2, ATP6V0D1, ATP6V0E1, ATP6V1F, ATP7A, ATP8B1, ATP9B, ATRX, ATXN7L3B, AZGP1, AZIN1, B2M, B4GALT5, B4GALT7, BACE1, BAD, BAIAP3, BAMBI, BANF1, BAZ2B, BBLN, BBX, BCAM, BEND7, BEX1, BEX2, BEX3, BEX4, BEX5, BHMT, BHMT2, BIVM, BKGD, BLOC1S1, BLOC1S2, BMI1, BMP4, BMP5, BMP7, BNIP3, BPHL, BPNT2, BRD10, BRD3, BRK1, BRWD1, BSG, BSPRY, BTBD8, BTF3, BTG2, C11orf58, C15orf40, C19orf53, C1QL1, C1QTNF4, C1orf210, C1orf35, C21orf58, C2CD4A, C2CD4B, C2orf72, C5orf15, C6orf62, C9orf78, CACNA1A, CACNA1C, CACNA1H, CACNA2D1, CACNA2D2, CACNB2, CALB1, CALCOCO2, CALM1, CALM2, CALM3, CALML4, CALR, CALY, CAMK2G, CAMK2N1, CAMLG, CANX, CAP1, CAPZA2, CARD10, CARHSP1, CASR, CAST, CAVIN4, CBFB, CBX6, CCDC107, CCDC186, CCDC25, CCDC28A, CCDC91, CCL28, CCND2, CCNH, CCNL1, CCSAP, CCT7, CD109, CD14, CD164, CD200, CD24, CD2AP, CD320, CD44, CD46, CD47, CD55, CD59, CD63, CD68, CD81, CD82, CD99, CDC16, CDC26, CDC40, CDC42, CDC42BPA, CDC42EP4, CDC42SE2, CDC50A, CDC5L, CDCP1, CDH10, CDHR3, CDHR5, CDK10, CDK5R2, CDK5RAP2, CDK6, CDKN1C, CDKN2A, CDR2, CEBPB, CEBPZOS, CELF4, CENPS, CEP126, CEP20, CERKL, CETN3, CFAP298, CFAP65, CFL1, CGGBP1, CGREF1, CHCHD1, CHCHD10, CHCHD2, CHD4, CHGA, CHGB, CHIC1, CHLSN, CHM, CHMP1A, CHMP1B, CHMP2A, CHMP3, CHMP4C, CHP1, CHTOP, CIAO1, CIB1, CIRBP, CISD1, CISD3, CLCN3, CLDN3, CLDN4, CLEC11A, CLIC1, CLN5, CLPTM1L, CLRN3, CLSTN1, CLTA, CLTC, CLU, CMAS, CMC1, CMC2, CMIP, CMPK1, CMTM8, CNBP, CNIH1, CNNM3, CNOT1, CNOT6, CNOT6L, CNP, CNTLN, CNTN1, COA3, COA4, COBL, COL14A1, COL9A2, COL9A3, COMMD3, COMMD6, COMMD7, COMMD9, COMTD1, COPA, COPE, COPS4, COPS9, COQ4, CORO1B, COTL1, COX14, COX16, COX5A, COX6A2, COX6C, COX7A1, COX7C, COX8A, COXFA4, COXFA4L3, CPD, CPE, CPNE1, CPNE3, CPQ, CPT1A, CRB3, CREB1, CRH, CRIP1, CRKL, CRY2, CRYBA2, CRYGD, CRYL1, CSNK1A1, CSNK2A1, CSNK2B, CSRP1, CST3, CSTB, CSTF1, CSTF3, CTBP1, CTNNAL1, CTNNBIP1, CTPS2, CTR9, CTSA, CTSB, CTSF, CTSL, CTSZ, CUEDC2, CUTA, CXADR, CXXC4, CYB5D2, CYLD, CYP27A1, CYP4F3, CZIB, DACH1, DAG1, DBI, DBNL, DBT, DCAF10, DCAF7, DCTN2, DDB1, DDIT3, DDIT4, DDR1, DDRGK1, DDT, DDX17, DDX24, DDX39B, DDX3Y, DDX5, DDX52, DECR1, DEGS2, DEK, DENND11, DENND2B, DEPP1, DESI2, DGCR6L, DGKH, DHRS12, DHRS2, DHRS4L2, DHX29, DHX36, DIRAS2, DIRAS3, DLK1, DMKN, DMXL2, DNAJA1, DNAJB1, DNAJB11, DNAJB9, DNAJC10, DNASE2, DNM1L, DNMT3A, DNPH1, DOCK8, DOK6, DOP1B, DPM2, DPP4, DPP6, DPP7, DPYD, DPYSL2, DRAM2, DSG2, DSP, DST, DSTN, DTX4, DUSP18, DUSP23, DUSP26, DUSP3, DYNC1H1, DYNC1LI2, DYNC2I2, DYNLL1, DYNLRB1, DYNLT2B, DYRK1A, DYRK2, ECH1, ECHDC2, ECHS1, ECI2, EDARADD, EDEM3, EDN3, EEA1, EEF1AKMT2, EEF1B2, EEF1D, EEF1G, EEF2, EFCAB14, EFHC1, EFNA1, EGR1, EGR2, EGR3, EGR4, EHHADH, EID1, EID2, EIF1AX, EIF1B, EIF2A, EIF2AK4, EIF3A, EIF3K, EIF4EBP1, EIF5, ELAPOR1, ELAVL1, ELAVL4, ELF1, ELF3, ELL2, ELOB, ELOVL2, ELP6, EMC10, EMC8, EMP2, ENO1, ENO2, ENPP1, ENPP2, ENPP5, ENSA, EPB41L2, EPB41L4B, EPCAM, EPHX2, EPM2A, ERG28, ERGIC3, ERLEC1, ERLN, ERO1B, ERP29, ERRFI1, ESYT2, ETFB, ETFDH, ETNK1, ETNK2, ETV1, EYA4, EZR, F10, FAAP20, FABP5, FADS1, FAHD1, FAHD2B, FAM107B, FAM120A, FAM162B, FAM167A, FAM169A, FAM174A, FAM174B, FAM177A1, FAM184A, FAM204A, FAM20C, FAM229B, FAM234A, FAM47E, FAM50A, FAM53C, FAM91A1, FANCF, FAP, FARP1, FAXDC2, FBLIM1, FBXL15, FBXL3, FBXL4, FBXL5, FBXO2, FBXO3, FBXO9, FBXW4, FCGRT, FEV, FFAR1, FGD4, FGD6, FGF12, FGF14, FGFBP3, FGFR4, FHIT, FIBP, FIS1, FKBP1B, FKBP3, FKBP5, FKBP9, FLNB, FLYWCH2, FMC1, FOS, FOSB, FOXN3, FOXO1, FOXP1, FOXP4, FRA10AC1, FRMD4B, FRS2, FRZB, FSD1L, FTH1, FTL, FUCA1, FUCA2, FUOM, FUS, FUT8, FXYD2, FXYD3, FXYD5, FYRD1, FZD3, FZD5, G6PC2, GABARAP, GABARAPL1, GABARAPL2, GABPA, GABRB3, GAD2, GADD45A, GADD45B, GADD45G, GALNT1, GAPDH, GAPVD1, GAS2, GBA1, GCC2, GCG, GCH1, GCHFR, GCLM, GDAP1L1, GEM, GET1, GET3, GFOD2, GFUS, GGNBP2, GHITM, GHRL, GID8, GINM1, GJD2, GK5, GLG1, GLOD4, GLRX, GLS, GNAI3, GNAL, GNAQ, GNAS, GNAZ, GNB1, GNE, GNG10, GNG2, GNG4, GNPAT, GNPTG, GNS, GOLGB1, GOLM2, GOLPH3, GOLT1A, GON4L, GOT2, GPATCH2, GPC6, GPD2, GPER1, GPR160, GPRASP1, GPRIN3, GPS1, GPX2, GPX3, GPX4, GRB2, GRHPR, GRIA2, GRIPAP1, GRK3, GRN, GSN, GSPT2, GSTA4, GSTK1, GSTM3, GSTO1, GSTP1, GTF2A2, GTF2H5, GTF2I, GTF3C6, GUSB, GXYLT1, H1-0, H1-10, H1-2, H2AJ, H2AZ2, H3-3A, H3-3B, H4C3, HABP4, HACD1, HACD3, HADH, HAGH, HAX1, HDAC1, HDAC2, HDAC8, HDDC3, HDGFL3, HEBP2, HEPACAM2, HERC1, HERPUD1, HES4, HEXA, HEXB, HGD, HIGD1A, HIKESHI, HILPDA, HINT1, HIVEP3, HLA-A, HLA-B, HLA-C, HLA-E, HMGB1, HMGB3, HMGCS2, HMGN1, HMGN2, HMGN3, HNRNPA1, HNRNPA2B1, HNRNPA3, HNRNPC, HNRNPD, HNRNPH1, HNRNPK, HNRNPU, HOMER2, HOOK1, HOOK3, HOPX, HP1BP3, HRH2, HSD17B4, HSP90AB1, HSP90B1, HSPA1A, HSPA1B, HSPA2, HSPA5, HSPA8, HSPA9, HSPB1, HSPD1, IAH1, IAPP, ICA1, ID2, IDH1, IDI1, IDS, IER2, IER3, IFI27L1, IFI30, IFI6, IFNAR1, IFT25, IFT57, IFT81, IGF1R, IGF2R, IGFBP2, IGFBP5, IGFBP7, IGSF10, IK, IL13RA1, IL1RAP, IL20RA, ILF3, IMPA1, IMPA2, IMPDH2, ING2, INHBA, INPP4B, INS, INSIG1, INTS1, INTS6, IPO7, IREB2, IRF2BP2, IRX2, ISG15, ISL1, ISOC2, ITCH, ITFG1, ITGA1, ITGA2, ITGAV, ITGB1, ITGB1BP1, ITGB8, ITM2B, ITM2C, ITSN2, IVD, JAK1, JMJD1C, JOSD1, JSRP1, JTB, JUN, JUNB, JUND, KANK1, KAT6B, KCNH2, KCNH6, KCNJ3, KCNJ8, KCNK1, KCNK16, KCNK3, KCNMB2, KCTD12, KDELR1, KDM5A, KDM5D, KGD4, KHDRBS1, KIAA1671, KIDINS220, KIF13B, KIF1B, KIF5B, KL, KLF6, KLF9, KLHDC2, KLHL41, KMT5B, KNOP1, KPNB1, KRT18, KRT8, KTN1, LAMP1, LAMTOR1, LAMTOR4, LARP6, LBH, LCOR, LDAH, LDHA, LDLRAD4, LDOC1, LEPROT, LGALS3BP, LGMN, LHPP, LIMA1, LIMCH1, LITAF, LLGL2, LMBRD1, LMCD1, LMNA, LMO1, LNX1, LONP2, LOXL4, LPIN2, LRATD2, LRBA, LRCH3, LRP11, LRP6, LRPAP1, LRRC42, LRRFIP1, LSAMP, LSM14A, LTA4H, LTAP1, LUC7L, LUC7L3, LY6H, LYPLA1, LZIC, MAB21L4, MACC1, MACO1, MACROD2, MACROH2A1, MACROH2A2, MAD1L1, MAD2L1BP, MAF, MAFA, MAFB, MAGEF1, MAGI1, MAN1A1, MAN1A2, MANEA, MANEAL, MANF, MANSC1, MAP2, MAP3K2, MAP3K4, MAP4, MAP6, MAPK1, MAPK12, MAPK13, MAPK6, MAPRE1, MARCKSL1, MAS1, MAST4, MAT2A, MAX, MBOAT4, MBP, MBTPS1, MCF2L, MCL1, MCM3AP, MCRIP1, MCUB, MDFIC, MDH1, MDH2, MDK, MDM4, ME2, MED1, MEGF9, MEIS2, METAP2, METTL26, METTL27, METTL5, MGAM2, MGAT1, MGAT4A, MGMT, MGST2, MGST3, MIA2, MICAL3, MICOS10, MICU1, MIEN1, MIMS2, MISP, MLLT3, MLPH, MLYCD, MMAB, MMD, MMP24OS, MMUT, MNAT1, MOB1B, MOCS2, MORF4L1, MORN2, MPC1, MPC2, MPLKIP, MPPE1, MRC1, MRFAP1L1, MRLN, MRPL13, MRPL21, MRPL23, MRPL27, MRPL33, MRPL43, MRPL52, MRPL57, MRPS21, MRPS24, MRPS26, MRPS31, MRPS34, MS4A8, MSH3, MSI2, MSRB1, MSRB2, MT-ATP8, MT-CO2, MT-CYB, MT-ND1, MT-ND4, MT-ND5, MT-ND6, MT1E, MT1F, MT1X, MT2A, MTCH1, MTDH, MTG1, MTHFD2, MTHFD2L, MTHFS, MTIF3, MTLN, MTMR3, MTURN, MTUS1, MUC13, MVP, MXRA7, MYH14, MYL12A, MYL12B, MYL6, MYL6B, MYSM1, MYT1L, MZT2A, N4BP2, NAA20, NAAA, NACC1, NAGLU, NAMPT, NAP1L3, NAXE, NBEAL1, NBEAL2, NBR1, NCALD, NCAM1, NCBP2AS2, NCOA1, NCOA4, NCOA7, NCSTN, NDFIP1, NDRG1, NDUFA11, NDUFA12, NDUFA13, NDUFA2, NDUFA3, NDUFAB1, NDUFB1, NDUFB10, NDUFB11, NDUFB2, NDUFB8, NDUFC1, NDUFS1, NDUFS4, NDUFS6, NDUFS7, NDUFS8, NDUFV2, NEBL, NECTIN2, NECTIN3, NEDD8, NEDD9, NEK1, NEK9, NELFE, NENF, NEO1, NEU1, NEUROD1, NFAT5, NFIA, NHERF1, NHS, NICOL1, NIPBL, NIPSNAP1, NKX2-2, NME1, NME2, NME3, NMRAL1, NNMT, NONO, NOP10, NOP53, NOSIP, NOVA1, NPC2, NPDC1, NPHP4, NPM1, NPNT, NPTN, NPTX2, NPY1R, NR0B1, NR4A2, NR4A3, NRBP1, NRIP1, NSA2, NSD1, NSD3, NSG1, NSG2, NT5C3A, NUCB1, NUCLEOLIN, NUDC, NUDT14, NUDT19, NUDT3, NUDT4, NUP50, NUP98, NUPR2, NUS1, NXPE3, OARD1, OAT, OCIAD2, OCLN, ODC1, OGT, OLFML3, OPTN, ORC3, OS9, OSBPL2, OSBPL8, OSTC, OTUD5, OTULINL, P3H4, P4HA1, P4HB, P4HTM, PAFAH1B3, PAIP1, PALLD, PALM2AKAP2, PAM, PANK2, PAPPA2, PAPSS2, PARP9, PARVB, PAWR, PAX6, PAXBP1, PAXX, PBX1, PBX3, PBXIP1, PCBD1, PCBP2, PCBP4, PCDH17, PCM1, PCNX4, PCP4, PCSK1, PCSK1N, PCSK2, PCYOX1, PDCD2, PDE3A, PDE3B, PDE4D, PDE4DIP, PDE9A, PDGFA, PDIA3, PDK2, PDK4, PDLIM1, PDLIM4, PDLIM5, PDS5A, PDS5B, PDXDC1, PDZK1, PEPD, PET100, PEX19, PFKL, PGAM1, PGAP6, PGK1, PGLS, PGPEP1, PGR, PHACTR2, PHACTR4, PHAX, PHC3, PHF10, PHF20, PHF3, PHGR1, PHIP, PHTF2, PHYH, PI4K2B, PIAS4, PICALM, PIGBOS1, PIGT, PIN1, PKIA, PKIB, PKM, PKN2, PLAAT3, PLAC8, PLAGL1, PLCB4, PLCE1, PLCXD3, PLEKHB1, PLIN2, PLIN3, PLK2, PLPPR2, PLS1, PLSCR4, PLXNB1, PLXNB2, PMF1, PMM1, PMVK, PNISR, PNKD, PNMA1, PNRC1, POF1B, POGZ, POLD4, POLR2F, POLR2I, POLR2J3, POLR2L, POLR3GL, POLR3H, POMC, PON2, PON3, PPA1, PPCS, PPDPF, PPHLN1, PPP1CA, PPP1CC, PPP1R10, PPP1R12B, PPP1R1A, PPP4R1, PPP4R3B, PPP6R2, PPT1, PPY, PRCP, PRDX1, PRDX3, PRELID1, PRG4, PRICKLE2, PRKACA, PRKACB, PRKAR1A, PRKCI, PRKRIP1, PRLR, PROC, PROS1, PROX1, PRP4K, PRPF40A, PRR14L, PRRC2B, PRRC2C, PRRG4, PRRT3, PRSS23, PRXL2A, PSAP, PSEN2, PSMA2, PSMA7, PSMB1, PSMB4, PSMC5, PSMD14, PSMD5, PSMD8, PSMD9, PSME1, PTCD3, PTGER4, PTGFR, PTGR3, PTMA, PTMS, PTPRF, PTPRK, PTPRN2, PTPRT, PTRH1, PTTG1IP, PVR, PWWP3A, PXMP2, QDPR, QPCT, QPRT, QSER1, RAB11B, RAB11FIP1, RAB11FIP2, RAB14, RAB17, RAB25, RAB27A, RAB2A, RAB2B, RAB3B, RAB3GAP1, RAB4A, RAB5A, RABEP1, RABGAP1L, RAD23B, RADX, RAF1, RALBP1, RALGAPA2, RALGPS2, RANBP2, RANBP6, RAP1GAP, RAPGEF4, RASD1, RASGRF1, RB1CC1, RBBP4, RBL2, RBM17, RBM25, RBM39, RBM4, RBM47, RBM6, RBMX, RBP1, RBP4, RBX1, RC3H1, RCAN3, RCOR1, RDH14, REC8, RECQL, REEP3, REEP5, RERE, RETREG3, REV1, REV3L, RFC1, RFX1, RFX3, RGL3, RGS11, RGS2, RGS4, RGS9, RHOB, RHOBTB3, RHOQ, RIF1, RIMBP2, RIPK1, RIPPLY3, RLF, RMND5A, RNASE4, RNASEH2C, RNF115, RNF14, RNF170, RNF180, RNF187, RNF19A, RNF2, RNF213, RNH1, ROBO2, ROCK1, ROCK2, ROR2, RPA3, RPAP2, RPL14, RPL17, RPL28, RPL37, RPL38, RPL7A, RPL7L1, RPLP0, RPRD1A, RPS10, RPS18, RPS26, RPS27, RPS28, RPS29, RPS4X, RPS4Y1, RPS6KA3, RPS6KB1, RSF1, RSRC1, RTCA, RTF2, RTL8A, RTL8C, RTN1, RUNX1T1, RWDD1, RWDD2B, RWDD4, S100A10, S100A11, S100A6, SACK1F, SAE1, SAMD11, SAMD5, SAMM50, SARAF, SAT1, SAT2, SBDS, SCAF1, SCAF11, SCAMP1, SCAND1, SCARB2, SCD, SCD5, SCG2, SCG5, SCGB2A1, SCMH1, SCN3A, SCOC, SCP2, SCPEP1, SCRN1, SCT, SDAD1, SDE2, SDF4, SDHD, SEC11C, SEC23IP, SEC24B, SEC24D, SEC62, SECISBP2L, SEL1L, SELENOI, SELENOM, SELENOP, SELENOS, SELENOW, SEMA3E, SENP6, SEPTIN7, SEPTIN8, SERBP1, SERINC1, SERINC3, SERINC5, SERPINA1, SERPINA10, SERPINB1, SERPINB6, SERPINE2, SESN3, SET, SETBP1, SETD2, SEZ6L, SEZ6L2, SF3B1, SF3B6, SFPQ, SFRP1, SFT2D2, SFXN1, SGCE, SH3KBP1, SH3YL1, SHISAL2B, SHROOM3, SHTN1, SIGIRR, SINHCAF, SIRT2, SKIC3, SKIC8, SKIL, SLC12A5, SLC16A12, SLC16A9, SLC17A5, SLC22A17, SLC25A16, SLC25A25, SLC25A33, SLC25A39, SLC25A4, SLC26A4, SLC30A8, SLC35F3, SLC38A1, SLC38A10, SLC38A4, SLC39A14, SLC39A4, SLC39A6, SLC3A2, SLC40A1, SLC44A1, SLC46A3, SLC4A10, SLC4A2, SLC7A14, SLC7A2, SLC7A8, SLC7A9, SLC8A1, SLIRP, SLTM, SLU7, SLX9, SMAD5, SMAP2, SMARCA1, SMARCA2, SMARCA5, SMARCB1, SMARCC1, SMARCC2, SMARCD1, SMC2, SMC3, SMDT1, SMG1, SMIM1, SMIM10L1, SMIM14, SMIM22, SMIM24, SMIM26, SMIM32, SMOC1, SMPD1, SMU1, SNAP25, SNCA, SNF8, SNRPC, SNRPD2, SNW1, SNX1, SNX13, SNX2, SNX27, SNX3, SNX4, SNX6, SOD1, SON, SORBS2, SORL1, SOS1, SOS2, SOWAHA, SOX6, SOX9, SP3, SPAG16, SPATS2L, SPC25, SPG11, SPG7, SPIN1, SPINK1, SPON2, SPOP, SPTAN1, SPTB, SPTBN1, SPTSSB, SQLE, SREK1IP1, SRGAP3, SRI, SRP14, SRP19, SRP9, SRPK2, SRRM1, SRRM4, SRSF1, SRSF11, SRSF3, SRSF5, SRSF6, SRSF7, SRSF9, SSBP2, SST, SSTR2, SSX2IP, ST18, ST3GAL5, ST3GAL6, STAG2, STAT1, STAT3, STMN2, STMP1, STRADB, STUB1, STX16, STX17, STX8, STXBP6, SUCNR1, SUCO, SUGT1, SUMF1, SUMF2, SUMO1, SUMO2, SUPT5H, SURF2, SURF4, SVIP, SYAP1, SYCE1, SYNE1, SYNE2, SYNGR4, SYNJ2BP, SYT10, SYT13, SYT17, SYT4, SYT7, TAB2, TAB3, TACC1, TAF11, TAMALIN, TAOK3, TARS1, TBC1D24, TBC1D8B, TBL1X, TCEAL2, TCEAL3, TCEAL4, TCEAL5, TCEAL9, TCF7L2, TCTN1, TDG, TECR, TENT5A, TENT5C, TERF1, TESC, TESK2, TEX2, TF, TFAM, TFDP2, TFF3, TFRC, TGOLN2, TGS1, THEM4, THOC2, THOC7, THSD4, TIMM13, TIMM17B, TIMM44, TJP1, TKT, TLE5, TM2D3, TM4SF4, TM4SF5, TM9SF1, TM9SF2, TM9SF3, TMA7, TMBIM1, TMBIM4, TMED3, TMED6, TMED8, TMED9, TMEM106C, TMEM141, TMEM14B, TMEM160, TMEM164, TMEM176A, TMEM176B, TMEM198, TMEM205, TMEM220, TMEM230, TMEM236, TMEM238, TMEM248, TMEM263, TMEM35B, TMEM37, TMEM45B, TMEM47, TMEM54, TMEM59L, TMEM61, TMEM65, TMEM74B, TMEM86B, TMEM91, TMOD3, TMPO, TMSB10, TMSB4X, TMUB1, TMX4, TNFRSF12A, TNFRSF21, TNKS2, TNRC6B, TNS3, TOB1, TOLLIP, TOMM20, TOMM6, TOMM7, TOP1, TOP2B, TOR1A, TOR1AIP2, TOX, TP53I3, TP53INP1, TPM1, TPM3, TPP1, TPP2, TPPP3, TRA2B, TRAF7, TRAPPC2L, TRAPPC3, TRAPPC4, TRAPPC5, TRIM23, TRIM25, TRIM44, TRIP11, TRIR, TRNP1, TRPM7, TSC1, TSC2, TSHZ2, TSLIG1, TSPAN1, TSPAN2, TSPO, TSSC4, TSTD1, TSTD3P, TTC1, TTC14, TTC39A, TTN, TTR, TUBA1A, TUBA1B, TUBB, TUBB2A, TUG1, TUNAR, TXLNG, TXNIP, TXNL4A, UBA2, UBA6, UBALD2, UBB, UBE2B, UBE2E1, UBE2E3, UBE2F, UBE2J1, UBE2L6, UBE2N, UBE2Q2, UBE2R2, UBL5, UCP2, UFL1, UNC80, UPK3BL1, UQCC3, UQCR10, UQCR11, USH1C, USP12, USP24, USP27X, USP33, USP34, USP48, USP8, USP9Y, VAMP5, VAT1, VDAC2, VEGFA, VEGFB, VEZT, VGF, VGLL4, VIL1, VIM, VLDLR, VMP1, VOPP1, VPS13A, VPS13C, VPS13D, VPS25, VPS28, VPS29, VPS36, VPS45, VPS4A, VPS4B, VPS51, VPS8, VSTM2L, VTN, VWA5B2, WASF2, WASHC3, WASL, WBP11, WDFY1, WDFY3, WDR11, WDR17, WDR26, WDR45, WDR48, WDR6, WEE1, WFDC2, WIPI2, WNK2, WNK3, WNT4, WSB1, WWP1, XPO1, XRCC5, XRCC6, XRN1, YAF2, YPEL2, YPEL3, YPEL5, YTHDC1, YTHDC2, YWHAB, YWHAE, YWHAH, YY1AP1, ZBED1, ZBTB16, ZBTB41, ZBTB44, ZC3HAV1, ZCCHC17, ZDHHC12, ZFAND2B, ZFAND6, ZFHX3, ZFPL1, ZFTRAF1, ZFX, ZFY, ZFYVE16, ZFYVE21, ZHX1, ZKSCAN1, ZMAT5, ZMPSTE24, ZMYM4, ZNF148, ZNF160, ZNF253, ZNF254, ZNF32, ZNF326, ZNF382, ZNF397, ZNF428, ZNF445, ZNF493, ZNF506, ZNF512, ZNF518B, ZNF548, ZNF626, ZNF638, ZNF639, ZNF664, ZNF678, ZNF688, ZNF706, ZNF708, ZNF721, ZNF727, ZNF827, ZNG1A, ZNHIT1
